Source: Rummagene, which extracts columns of genes from supplementary tables. Genes are given as human symbols even where the study used another organism, and not in the table's order.

Genes (2226): AAK1, AARSD1, AASS, ABCC1, ABCC5, ABCD4, ABHD11, ABI1, ABI2, ABL2, ABLIM1, ABLIM3, ABRAXAS1, ACACA, ACAD10, ACADM, ACADS, ACAP3, ACIN1, ACKR2, ACO1, ACOT9, ACOX3, ACP1, ACSF2, ACSF3, ACTMAP, ACTR10, ACYP1, ACYP2, ADAM15, ADAM8, ADAMTS12, ADAMTSL5, ADAP1, ADARB1, ADARB2, ADCY3, ADCY6, ADCY9, ADD3, ADGRB2, ADGRF1, ADGRG6, ADIRF, ADNP, ADPRH, ADRM1, ADTRP, AFDN, AFF4, AFMID, AFTPH, AGAP3, AGBL5, AGFG2, AGK, AGO1, AGPAT5, AGRN, AHI1, AIFM1, AIFM2, AIMP2, AK2, AKAP11, AKIP1, AKNA, AKR1A1, AKR1E2, ALCAM, ALDH2, ALDOC, ALG13, ALG2, ALG8, ALKBH2, ALKBH8, AMDHD2, AMN1, ANAPC11, ANAPC16, ANKAR, ANKFY1, ANKLE2, ANKMY1, ANKRD10, ANKRD13A, ANKRD13D, ANKRD28, ANKS1A, ANKS3, ANLN, ANO6, ANTKMT, ANXA2, ANXA6, ANXA8, ANXA8L1, AP1G2, AP1M2, AP2M1, AP3D1, AP3M1, AP3S1, AP4M1, AP5Z1, APH1A, API5, APLP2, APP, APRT, APTX, ARAP1, ARAP2, ARAP3, ARB2A, ARFGAP1, ARFGAP2, ARGLU1, ARHGAP10, ARHGAP12, ARHGAP17, ARHGAP32, ARHGEF1, ARHGEF19, ARHGEF7, ARID1B, ARID4B, ARIH2, ARK2N, ARL13B, ARL16, ARL2, ARL4A, ARMC10, ARMC6, ARMC8, ARMCX5-GPRASP2, ARPC1B, ARPP19, ARRB2, ARV1, ARVCF, ASAP1, ASAP2, ASB1, ASB13, ASB8, ASCC1, ASCC2, ASNS, ASPH, ASXL1, ATAD3A, ATE1, ATG12, ATG13, ATG16L1, ATG4A, ATG9A, ATP10D, ATP11A, ATP13A3, ATP2C2, ATP5F1C, ATP5MF, ATP5MG, ATP5MJ, ATP5MK, ATP6V0B, ATP6V0D1, ATP9B, ATPSCKMT, ATRX, ATXN2, ATXN2L, AUP1, AURKAIP1, AXIN1, AXIN2, AZIN1, B4GALNT1, B4GALT1, B4GALT3, B4GALT4, BABAM2, BAG1, BANF1, BAZ2B, BBIP1, BBS1, BCAP29, BCAP31, BCAT1, BCAT2, BCHE, BCL2L12, BCL2L13, BCL2L2, BCL9L, BCLAF1, BDH1, BECN1, BFAR, BIN3, BIVM, BLM, BLOC1S1, BLOC1S5, BLTP1, BMAL2, BMP2K, BNIP2, BOK, BOLA2-SMG1P6, BORA, BPNT2, BPTF, BRAF, BRAP, BRCA1, BRCA2, BRD2, BRD8, BRD9, BRF1, BRIP1, BRMS1, BROX, BRPF1, BRPF3, BRSK2, BSDC1, BSPRY, BTBD1, BTBD10, BTBD3, BTN2A1, BTN3A2, BUD23, BUD31, BYSL, C11orf58, C12orf75, C1RL, C1orf159, C20orf96, C22orf39, C2CD5, C4orf36, C5orf22, C5orf34, C6orf136, C8orf58, C9orf85, CABIN1, CALCOCO1, CALD1, CALHM2, CALM1, CALM2, CALU, CAMK1, CAMLG, CAMTA1, CANT1, CAP2, CAPRIN2, CARD11, CARD16, CARD19, CARD8, CARM1, CARNMT1, CARS1, CASP1, CASP7, CAST, CBFA2T3, CBR4, CBS, CC2D1B, CCAR1, CCDC112, CCDC138, CCDC15, CCDC150, CCDC18, CCDC191, CCDC25, CCDC32, CCDC78, CCDC82, CCDC88B, CCDC90B, CCDC91, CCDC9B, CCHCR1, CCM2, CCNDBP1, CCNL2, CCNT1, CD151, CD164, CD44, CD46, CD47, CD55, CD59, CD74, CDC14B, CDC27, CDC42, CDC42EP1, CDC45, CDCA7, CDIN1, CDIPT, CDK11B, CDK12, CDK16, CDK5RAP1, CDK5RAP2, CDK8, CDKAL1, CEACAM19, CELF1, CENATAC, CENPA, CENPE, CENPH, CENPI, CENPK, CENPP, CENPS-CORT, CENPX, CEP126, CEP131, CEP164, CEP192, CEP250, CEP43, CEP57L1, CEP63, CEP78, CERCAM, CERS4, CERS5, CFAP119, CFAP20DC, CFAP410, CFAP44, CFDP1, CGRRF1, CHD1L, CHD6, CHEK2, CHFR, CHORDC1, CHRM3, CHTF18, CHURC1, CIAO3, CIT, CKAP2L, CLASP2, CLCN2, CLCN3, CLDND1, CLEC2D, CLHC1, CLIP1, CLIP2, CLK1, CLK3, CLK4, CLMB, CLN3, CLNS1A, CLSPN, CLSTN1, CMC2, CMTM7, CNOT1, CNOT6, CNST, CNTNAP3B, CNTNAP4, COA1, COA8, COASY, COBLL1, COL13A1, COL17A1, COL18A1, COL4A5, COMMD4, COMMD9, COP1, COPB2, COPS3, COPS5, COPS7A, COPS8, COPZ1, COPZ2, COQ2, COX16, COX20, CPLANE1, CPNE1, CPNE2, CPNE7, CPSF2, CPSF7, CPTP, CRCP, CREBBP, CRELD1, CRIM1, CRTC1, CRYBG3, CRYZ, CS, CSAG1, CSGALNACT2, CSMD1, CSNK1D, CSNK1E, CSNK2A1, CSNK2A2, CSTPP1, CTBP1, CTBP2, CTC1, CTDSPL2, CTNND1, CTSB, CUL3, CUL7, CXXC5, CYB561A3, CYB561D2, CYB5D2, CYB5R5, CYP2S1, CYRIB, D2HGDH, DAD1, DAG1, DAP3, DAZAP1, DBF4B, DCAF10, DCAF11, DCAF8, DCLRE1B, DCLRE1C, DCXR, DDR1, DDX11, DDX19B, DDX27, DDX31, DDX39A, DDX42, DDX50, DDX55, DEAF1, DEDD, DEGS1, DEMA1, DENND10, DENND4A, DENND4C, DENND5A, DENND6B, DEPDC1, DEPDC1B, DERA, DERL1, DERL2, DESI2, DET1, DEXI, DFFA, DGKA, DGKD, DGKQ, DGKZ, DGLUCY, DGUOK, DHRS11, DHX34, DHX37, DHX8, DIABLO, DIP2B, DIS3, DLD, DLG1, DMAC2L, DMKN, DMPK, DMTF1, DMTN, DMWD, DNA2, DNAH14, DNAH2, DNAH8, DNAJB14, DNAJC19, DNAJC21, DNAJC24, DNAJC5, DNAJC7, DNAJC8, DNM1L, DNM2, DOLPP1, DONSON, DPAGT1, DPCD, DPF2, DPH2, DPH7, DPM1, DPP7, DPP8, DPY19L4, DRAM1, DRC4, DROSHA, DSN1, DTNBP1, DTWD1, DUS3L, DUS4L, DYNC1LI2, DYRK1A, E2F6, EBPL, ECHDC1, EDIL3, EDRF1, EEF1AKMT1, EEF1AKMT2, EEF1D, EEF2KMT, EFEMP1, EFHC1, EFHD2, EGFL7, EHBP1, EHBP1L1, EHMT2, EI24, EIF2AK4, EIF2S2, EIF3H, EIF3M, EIF4A2, EIF4B, EIF4E2, EIF4G1, EIF4G3, ELK1, ELL, ELL2, ELMOD3, ELOC, ELOF1, ELOVL1, ELP2, ELP6, EMC10, EMC8, EMSY, ENAH, ENDOV, ENKD1, ENOSF1, ENTPD6, ENTR1, EP300, EP400, EPB41, EPB41L1, EPB41L2, EPGN, EPHA1, EPHA2, EPN2, EPS15, EPS15L1, EPS8L2, ERBIN, ERCC1, ERCC2, ERCC6, ERF, ERI3, ERICH1, ERP29, ESD, ESPN, ESRP2, ESYT2, ETFA, ETHE1, ETNK2, ETV1, EVI5, EXO1, EXOC3, EXOC7, EXOSC1, EYA3, EZH2, F11R, F3, FAAP20, FADS3, FAM107B, FAM111A, FAM13A, FAM168A, FAM169A, FAM178B, FAM193B, FAM204A, FAM219B, FAM3A, FANCD2, FASTKD1, FASTKD4, FBH1, FBRS, FBRSL1, FBXL16, FBXL4, FBXL6, FBXO22, FBXO25, FBXW11, FCGRT, FCHSD1, FCMR, FCSK, FDPS, FEZ2, FGFR1, FGFR3, FGFR4, FHL1, FHL2, FHOD3, FIBP, FIGNL1, FIP1L1, FIS1, FKBP11, FKBP14, FKBP8, FLNA, FLOT2, FLRT2, FLT3LG, FN1, FNBP1, FNBP4, FOSL1, FOXK2, FOXM1, FOXN3, FPGS, FRMD4A, FRYL, FSD1L, FUBP3, FUT8, FUZ, FXR1, FXYD5, FYRD1, G3BP2, G6PC3, GABRA3, GAK, GALE, GALNT10, GALNT14, GANAB, GAPVD1, GATAD2A, GATC, GBP3, GCAT, GCNT2, GEMIN6, GFM1, GFM2, GFUS, GGCT, GID8, GIGYF2, GINS1, GIT2, GK5, GKAP1, GLB1, GLMP, GLT8D2, GLYR1, GMIP, GMPPA, GNPAT, GNPDA1, GOLGA2, GOLGA3, GOLGA4, GPATCH2, GPBP1, GPR137, GPR153, GPR19, GPS1, GPT2, GRB10, GREB1L, GRIPAP1, GRK2, GRTP1, GSE1, GSK3B, GSS, GSTZ1, GTF2H2C, GTF3C5, GTPBP1, GTSE1, GTSF1, GUCD1, GUK1, GULP1, HACL1, HAGH, HAUS2, HAUS4, HAUS6, HBS1L, HCFC1, HDAC10, HDAC3, HDAC5, HDAC6, HDAC7, HDAC9, HDDC2, HDGF, HDIP1, HDLBP, HEATR5B, HECTD3, HERC3, HERPUD2, HEXIM2, HFE, HINFP, HIRIP3, HIVEP1, HLCS, HM13, HMCES, HMG20B, HMGA1, HMGCR, HMGN1, HMOX2, HNMT, HNRNPAB, HNRNPC, HNRNPD, HNRNPDL, HNRNPH1, HNRNPK, HNRNPLL, HNRNPM, HNRNPR, HOMEZ, HOXD10, HP1BP3, HPCAL1, HPS3, HPS4, HPS5, HR, HROB, HSDL2, HSF1, HSF4, HUWE1, HYCC1, HYCC2, IARS1, ICE2, IDE, IDH3A, IDI1, IDS, IFNLR1, IFT122, IFT22, IFT46, IFT52, IFT56, IFTAP, IGF2BP2, IGF2BP3, IGFLR1, IGSF1, IKBKB, IKBKE, IKZF5, IL15RA, IL17RC, IL17RE, ILF3, IMPDH1, INAVA, INCENP, INIP, INPP1, INPP5K, INPPL1, INTS14, INTS15, INTS3, INVS, IP6K2, IPO7, IPO8, IQCB1, IQCE, IQSEC1, IQSEC2, IRAK4, IRF3, IRF6, IRX4, IST1, ISYNA1, ITGA3, ITGAE, ITGB1BP1, ITGB3BP, ITGB4, ITGB5, ITGBL1, ITM2C, ITPA, ITPR3, ITPRID2, ITSN1, JARID2, JMJD4, JMJD8, JPT2, KANK2, KANSL2, KATNIP, KAZALD1, KBTBD2, KCNAB2, KCNQ2, KCTD17, KCTD20, KDM1B, KDM5A, KHDRBS1, KIAA0040, KIAA0753, KIAA1191, KIF1C, KIF24, KIF9, KIFC3, KIN, KLC1, KLF6, KLF7, KLF8, KLHDC4, KLHL12, KLHL2, KLHL20, KLHL42, KLHL5, KLHL7, KLHL8, KMT2A, KMT2B, KMT2E, KNSTRN, KRABD4, KRT7, KTN1, KYNU, L2HGDH, L3HYPDH, L3MBTL2, LAMA3, LAMA5, LAMC2, LAMP1, LAMP2, LARP1B, LARP4, LARP4B, LATS1, LBR, LCAT, LCOR, LCORL, LDAF1, LETM2, LETMD1, LGALS3, LGALS8, LGALS9B, LIAS, LIMCH1, LIMK2, LIN37, LIX1L, LLGL2, LMBR1, LMF2, LMLN, LMO7, LNX2, LOC102724594, LONP1, LONP2, LPCAT4, LPIN1, LPIN3, LRCH3, LRP11, LRP5, LRP8, LRRC28, LRRC37B, LRRC45, LRRC8B, LRRC8D, LRRFIP1, LRRFIP2, LSM14A, LSR, LSS, LTA4H, LTAP1, LTB4R2, LTBP4, LTBR, LUC7L, LUC7L3, LY6E, LYPLA1, LYPLAL1, LYRM1, MACC1, MACF1, MACROH2A1, MAGEA10, MAGEA12, MAGEA2B, MAGOH, MAGOHB, MAIP1, MAN2C1, MANBA, MANEAL, MAOA, MAP1LC3B, MAP2K4, MAP3K6, MAP3K7, MAP4, MAP4K2, MAP4K3, MAP4K4, MAPK11, MAPK12, MAPK15, MAPK1IP1L, MAPK3, MAPK8, MAPKAP1, MAPKAPK5, MARCHF2, MARCHF6, MARCHF7, MARCHF8, MARK2, MARK3, MAVS, MAZ, MBNL1, MBNL3, MBOAT7, MBTD1, MCEE, MCFD2, MCM3, MCM9, MCMBP, MCOLN3, MCRIP1, MCRIP2, MCUR1, MDFI, MDM2, MDN1, MEAF6, MEAK7, MECP2, MECR, MED13, MED13L, MED14, MED15, MED16, MED30, MEF2B, MEF2D, MEGF8, MEIOC, MELK, MELTF, MEMO1, METTL1, METTL13, METTL15, METTL21A, METTL22, METTL23, METTL26, METTL8, MFAP2, MFF, MFN2, MFSD1, MFSD12, MGAT1, MIA2, MIB2, MICALL2, MICOS10, MICU1, MIMS1, MINDY2, MIOS, MKI67, MKNK1, MKNK2, MKS1, MLEC, MLLT10, MLLT6, MLPH, MLX, MMAB, MMS19, MMS22L, MNMIP1, MOB3A, MOGS, MOK, MORF4L2, MORN1, MOSPD1, MOV10, MPDU1, MPHOSPH9, MPND, MPP3, MPPE1, MPRIP, MPV17, MPZL1, MRI1, MROH1, MROH6, MRPL2, MRPL22, MRPL48, MRPL52, MRPL55, MRPL9, MRPS10, MRPS28, MRPS5, MRRF, MRS2, MSANTD2, MSL3, MSLN, MST1R, MTA1, MTA3, MTCH2, MTDH, MTERF4, MTMR14, MTMR2, MTMR3, MTRF1, MTRFR, MTRR, MTSS2, MTURN, MTX3, MUTYH, MXRA7, MYCBP2, MYEF2, MYL6, MYL9, MYNN, MYO6, MYO9B, N4BP2L2, NAA16, NAA60, NAB1, NADK, NADSYN1, NAF1, NAGK, NALCN, NAP1L1, NAP1L4, NAPA, NAPRT, NARS2, NASP, NAXD, NBN, NBPF1, NBPF14, NBPF15, NBPF8, NCBP3, NCK2, NCOA2, NCOR1, NCOR2, NDE1, NDEL1, NDUFA11, NDUFA12, NDUFA3, NDUFA5, NDUFAF1, NDUFAF2, NDUFAF5, NDUFAF7, NDUFB6, NDUFS1, NDUFS4, NECAP2, NEDD4L, NEDD8, NEK1, NEK11, NEK3, NEMP1, NFAT5, NFATC2IP, NFATC3, NFE2L1, NFIX, NFKB1, NFU1, NFYA, NGLY1, NHERF1, NHLRC3, NID2, NIN, NIPA1, NIPA2, NIT2, NKAPD1, NKTR, NLN, NLRP1, NME1-NME2, NMRAL1, NONO, NOP56, NOSIP, NPEPL1, NPIPA1, NPL, NPM3, NPRL3, NQO1, NQO2, NR1H3, NR2C2, NRDC, NRG1, NRIP1, NRSN2, NSD2, NSMCE1, NSMCE2, NSMF, NSUN2, NT5C, NT5C2, NT5C3B, NTAQ1, NTMT1, NUBP2, NUCB2, NUDT3, NUDT5, NUMA1, NUMB, NUP160, NUP50, NUP54, NUP62, NUP85, NUP88, NUP98, OARD1, OBSCN, OCEL1, OCIAD1, OCIAD2, ODF2, ODF2L, ODR4, OGA, OIP5, OPA1, OPTN, OR51B5, ORC2, OSBPL2, OSBPL9, OSTF1, OSTM1, OXSR1, PABPC1L, PABPC4, PACC1, PACRGL, PACS1, PAICS, PAK4, PALLD, PAM, PAN3, PANX2, PAPLN, PAQR3, PAQR6, PARD3, PARD6B, PARPBP, PASK, PAXIP1, PBDC1, PBRM1, PBX1, PBX3, PCBP2, PCBP4, PCDHGC3, PCED1A, PCK2, PCM1, PCNX3, PCNX4, PCYT2, PDCD6, PDGFA, PDK1, PDLIM7, PDPR, PDXK, PDZD11, PEMT, PER2, PET100, PFAS, PFDN5, PGAP1, PGAP2, PGAP6, PGM3, PGPEP1, PHACTR4, PHB1, PHB2, PHC1, PHC2, PHF14, PHF19, PHGDH, PHKA2, PHLDB1, PHLDB3, PHOSPHO2, PHPT1, PHTF1, PHTF2, PI4KA, PICALM, PIF1, PIGF, PIGH, PIGK, PIGN, PIGP, PIGQ, PIGT, PIGU, PIK3C2A, PILRB, PIMREG, PINX1, PIR, PKD1, PKM, PKP4, PLA2G12A, PLA2G4B, PLAC8, PLAG1, PLAGL1, PLBD2, PLCD3, PLCXD1, PLD3, PLEC, PLEKHA1, PLEKHA4, PLEKHA6, PLEKHA7, PLEKHB2, PLEKHH3, PLEKHM2, PLEKHN1, PLK3, PLSCR3, PLXNB3, PMM1, PMPCB, PNPLA6, PNPO, POC1B, POC5, POFUT2, POGZ, POLB, POLD1, POLDIP3, POLG, POLH, POLL, POLM, POLR1D, POLR2D, POLR2F, POLR2G, POLR2J3, POLR3C, POLRMT, POM121, POMT1, POMT2, POR, PORCN, POTEE, PPA2, PPARA, PPDPF, PPFIA1, PPFIBP1, PPHLN1, PPIA, PPIL3, PPL, PPOX, PPP1CA, PPP1R12A, PPP1R12B, PPP1R12C, PPP1R21, PPP1R37, PPP1R7, PPP2R1B, PPP2R3A, PPP2R5A, PPP2R5C, PPP3CA, PPP4C, PPP4R1, PPP4R3B, PPP6R3, PPT1, PPWD1, PRC1, PRDM8, PRDX5, PREB, PRELID2, PRH1, PRKAA1, PRKAB1, PRKAG1, PRKAR1A, PRKAR2A, PRKD2, PRKRIP1, PRMT1, PRMT2, PRMT7, PRORP, PRP4K, PRPF18, PRPF3, PRPF39, PRPSAP2, PRR11, PRR12, PRR14, PRR3, PRR5, PRRC2A, PRRC2B, PRRC2C, PRSS3, PRUNE1, PSAT1, PSMA4, PSMB3, PSMC5, PSMD13, PSMD9, PSME3IP1, PSMG1, PSMG4, PSPH, PTAR1, PTBP3, PTCH1, PTGES, PTGR2, PTK2, PTPA, PTPN12, PTPN20, PTPN3, PTPN6, PTPRE, PTPRR, PTPRS, PTRH1, PTRH2, PUM1, PUS1, PUS7, PXN, PYCR1, PYCR2, PYCR3, QDPR, QKI, QTRT1, QTRT2, R3HCC1L, R3HDM1, RAB1A, RAB25, RAB35, RAB3IP, RAB5IF, RAB6A, RABEP1, RABGAP1L, RABGEF1, RABGGTB, RABL3, RAD1, RAD51AP1, RAD52, RAI14, RALGAPA1, RALGPS2, RALY, RANBP17, RANGAP1, RANGRF, RAP1A, RAP1B, RAP1GDS1, RAPGEF2, RAPGEF6, RASSF1, RASSF7, RASSF8, RBBP6, RBBP8, RBBP8NL, RBCK1, RBFOX2, RBIS, RBKS, RBL1, RBM15, RBM25, RBM28, RBM3, RBM33, RBM39, RBM4, RBM4B, RBM5, RBMS3, RBMXL1, RBSN, RBX1, RCBTB1, RCE1, RDX, RELL2, REPIN1, REPS1, RERE, RESF1, RETREG3, RETSAT, REXO2, RFC1, RFC5, RFX2, RGL3, RGS5, RGS7, RHOD, RHOQ, RHOT1, RHPN1, RIC8B, RILPL1, RIMKLB, RIN3, RIOK3, RIPK1, RMDN1, RMND1, RMP64, RNF13, RNF144B, RNF146, RNF170, RNF185, RNF217, RNF8, RNLS, RNPEPL1, RNPS1, RO60, ROBO3, RPAIN, RPAP3, RPE, RPGR, RPGRIP1L, RPL17, RPL37A, RPLP0, RPLP2, RPN2, RPP14, RPP38, RPRD1A, RPRD2, RPS15, RPS24, RPS27, RPS3A, RPS5, RPS6KA4, RPS6KB1, RPS6KB2, RPS6KL1, RPS9, RPSA, RPTOR, RPUSD3, RPUSD4, RRBP1, RRN3, RRP7A, RSRC2, RSU1, RTF2, RUFY1, RUFY2, RUFY3, RUNX1, RUSF1, RWDD1, RWDD2B, RWDD3, SACK1A, SAE1, SAMD11, SAMD4A, SAMD4B, SAMD9L, SAP30BP, SAR1B, SARNP, SART3, SAT1, SAT2, SAXO6, SBNO1, SCAMP3, SCAP, SCFD1, SCHIP1, SCMH1, SCRIB, SDHAF2, SDHAF3, SEC11A, SEC11C, SEC13, SEC31A, SELENOF, SELENOT, SEMA3D, SEMA4A, SENP1, SENP7, SEPTIN10, SERGEF, SERPINB6, SETD2, SETD5, SF1, SF3B1, SFI1, SFPQ, SFT2D1, SGCE, SGMS1, SGO1, SGSH, SGSM2, SH2B1, SH3GLB2, SHC1, SHMT2, SIL1, SIM2, SIPA1L1, SIPA1L3, SIRT1, SIRT2, SIX4, SIX5, SKA1, SKA2, SKA3, SLC12A4, SLC12A5, SLC12A9, SLC15A2, SLC1A4, SLC24A1, SLC25A10, SLC25A14, SLC25A15, SLC25A19, SLC25A23, SLC25A24, SLC25A29, SLC25A30, SLC25A35, SLC25A36, SLC25A39, SLC26A11, SLC29A2, SLC30A6, SLC33A2, SLC35A5, SLC35B1, SLC35B3, SLC35D4, SLC36A4, SLC37A2, SLC38A1, SLC38A10, SLC38A2, SLC38A6, SLC38A9, SLC39A11, SLC39A13, SLC3A2, SLC45A4, SLC50A1, SLC52A2, SLC5A6, SLC66A2, SLC6A6, SLC6A9, SLC71A2, SLC7A6, SLCO4A1, SLFN12, SLFN5, SLIT2, SLK, SLMAP, SLTM, SLX9, SMAD2, SMAD5, SMARCA4, SMARCAL1, SMARCC2, SMARCE1, SMC1A, SMC5, SMG5, SMG7, SMIM29, SMIM7, SMN1, SMPD4, SMUG1, SMURF2, SMYD2, SNAP23, SNRNP70, SNRPA1, SNRPB, SNRPE, SNU13, SNUPN, SNX10, SNX11, SNX19, SNX5, SOCS7, SON, SORL1, SOX13, SP140L, SPAG1, SPAG9, SPAST, SPATA20, SPATA7, SPATS2, SPATS2L, SPDL1, SPDYA, SPECC1, SPEN, SPG11, SPG21, SPG7, SPIDR, SPINDOC, SPINT1, SPIRE1, SPNS1, SPOP, SPOPL, SPP1, SPPL3, SPRED2, SPRING1, SPRY4, SPTAN1, SREBF1, SREBF2, SRP14, SRP9, SRPK1, SRPK2, SRRM1, SRRM2, SRRT, SRSF2, SRSF3, SRSF6, SRSF7, SS18, SSH3, SSR1, SSR4, ST7, STAG1, STAG2, STAMBP, STAP2, STARD3NL, STARD4, STAT6, STAU2, STIM2, STING1, STK38L, STK39, STN1, STOML1, STRIP2, STT3A, STX17, STX8, STXBP1, SUGCT, SUGP2, SUGT1, SUMF2, SUN1, SUPV3L1, SUZ12, SYCP2L, SYMPK, SYNE1, SYT14, SYT7, SYTL1, SYTL3, TAF1, TAF1A, TAF2, TAF5, TAF5L, TAF6, TALDO1, TANGO2, TAOK3, TAPBP, TAPT1, TARS3, TASOR2, TATDN1, TATDN3, TAX1BP3, TBC1D23, TBC1D31, TBC1D5, TBC1D7, TBCEL, TBL1XR1, TC2N, TCERG1, TCF25, TCF3, TCTN1, TCTN3, TDP1, TEAD2, TELO2, TENT2, TERF1, TERF2, TET2, TEX2, TEX261, TFAM, TFCP2, TFDP1, THADA, THAP1, THAP6, THAP9, THOC5, THRAP3, THRB, THTPA, THUMPD2, TIA1, TIAL1, TIMCC, TIMM23B, TIMM44, TIMM8B, TIMM9, TINAGL1, TJP1, TJP2, TKT, TLE2, TLK1, TLK2, TM2D1, TM4SF1, TM4SF19, TM9SF1, TM9SF4, TMC4, TMC6, TMCC1, TMED5, TMEM106B, TMEM107, TMEM120A, TMEM126B, TMEM131, TMEM141, TMEM14B, TMEM168, TMEM175, TMEM182, TMEM183A, TMEM184A, TMEM185A, TMEM198, TMEM201, TMEM214, TMEM218, TMEM230, TMEM254, TMEM259, TMEM263, TMEM267, TMEM268, TMEM39A, TMEM39B, TMEM50A, TMEM50B, TMEM53, TMEM59, TMEM62, TMEM63B, TMEM79, TMEM87A, TMEM87B, TMEM9B, TMPO, TMPRSS15, TMUB2, TMX2, TMX3, TNC, TNFRSF12A, TNFRSF14, TNFRSF1A, TNIP1, TNIP2, TNK1, TNK2, TNKS, TNRC18, TOGARAM1, TOM1, TOM1L1, TOM1L2, TOP2B, TOP6BL, TOR1AIP2, TP53BP2, TP63, TP73, TPCN1, TPCN2, TPD52L1, TPD52L2, TPM3, TPMT, TPR, TPRA1, TPT1, TRA2A, TRA2B, TRAF3, TRAIP, TRAPPC10, TRAPPC6A, TRERF1, TRIM14, TRIM16, TRIM28, TRIM35, TRIM37, TRIM39, TRIM41, TRIM65, TRIP10, TRIP11, TRIP12, TRMT13, TRMT2B, TRMT61B, TRMU, TRNAU1AP, TRPM4, TSC2, TSC22D2, TSC22D4, TSEN15, TSLIG1, TSPAN14, TSPAN17, TSPAN31, TSPAN4, TSPAN5, TSPAN9, TTBK2, TTC21B, TTC23, TTC3, TTI1, TTLL11, TTLL3, TTLL5, TUBB6, TUBGCP4, TUBGCP6, TUFT1, TUG1, TULP3, TUT1, TUT7, TVP23C-CDRT4, TXNL4A, TXNRD1, TYK2, U2AF1, U2SURP, UAP1L1, UBA2, UBA3, UBA52, UBAC2, UBAP2, UBE2B, UBE2C, UBE2D1, UBE2D2, UBE2E1, UBE2J2, UBE2Q2, UBE2R2, UBE2S, UBE2T, UBE2V1, UBIAD1, UBL7, UBN1, UBOX5, UBR3, UBR7, UBXN11, UBXN6, UCHL1, UCHL3, UCHL5, UFD1, UGP2, ULK3, UNKL, UPP1, UPRT, UQCRB, UQCRH, UROD, USP10, USP15, USP19, USP28, USP3, USP32, USP33, USP36, USP39, USP54, USPL1, VAMP7, VAV2, VCF1, VCPKMT, VDAC2, VDR, VEZT, VIPAS39, VPS13D, VPS26C, VPS29, VPS35L, VPS37A, VPS54, VTA1, VTI1B, WARS1, WASHC2C, WBP1, WDFY3, WDR20, WDR26, WDR35, WDR4, WDR77, WDR90, WIPF2, WNK1, WNK2, WNK4, XIAP, XPA, XPO1, XPO6, XRRA1, YAP1, YARS1, YDJC, YIPF1, YKT6, YLPM1, YTHDC2, YWHAB, ZBED3, ZBTB21, ZBTB7B, ZC3H11A, ZC3H14, ZCCHC10, ZDBF2, ZDHHC16, ZDHHC20, ZDHHC24, ZDHHC5, ZDHHC7, ZER1, ZFAND3, ZFAND5, ZFAND6, ZFR, ZFTA, ZFX, ZKSCAN3, ZKSCAN5, ZKSCAN8, ZNF106, ZNF114, ZNF12, ZNF121, ZNF140, ZNF185, ZNF189, ZNF195, ZNF197, ZNF207, ZNF222, ZNF232, ZNF263, ZNF317, ZNF322, ZNF324B, ZNF329, ZNF33A, ZNF346, ZNF410, ZNF418, ZNF436, ZNF445, ZNF446, ZNF45, ZNF480, ZNF490, ZNF516, ZNF517, ZNF530, ZNF532, ZNF550, ZNF559-ZNF177, ZNF562, ZNF573, ZNF584, ZNF605, ZNF611, ZNF618, ZNF638, ZNF678, ZNF7, ZNF707, ZNF74, ZNF75A, ZNF75D, ZNF772, ZNF774, ZNF778, ZNF791, ZNF808, ZNF84, ZNF880, ZNF91, ZNG1A, ZNG1B, ZNG1E, ZNG1F, ZNRD2, ZSCAN21, ZSCAN32, ZXDC, ZYG11A, ZZEF1
Column: can-25-4971_table_s13_suppst13.xlsx-H1806sgPSAT1-SE_MATS_JC-geneSymbol

Genes (158): ABHD11, ACAD11, ADA, ADCY3, AGTPBP1, AHDC1, ALKBH6, ANK3, ANKRD13D, ANKRD54, AP1B1, ARHGEF10, ARHGEF26, BCLAF1, BRD9, BRPF3, BSDC1, CACNA1H, CAMTA2, CAPN3, CASP8, CBARP, CBX3, CCDC24, CCDC40, CENPT, CEP97, CERS2, CHD2, CHFR, CKLF-CMTM1, CNN2, COX6C, CSE1L, CXorf38, DCAF4, DHX29, DMTF1, DVL2, EDF1, EIF4A1, EME1, EML3, ERGIC3, ERMARD, ETNK2, FBXW9, FES, FOSL2, FOXRED1, GUK1, HDAC4, HMGN1, IKBKG, IL17RE, IPO4, ITCH, KHNYN, LGR6, MAGI1, MAP2K7, MARF1, MED12, MED24, MFSD1, MGAT4B, MIF4GD, MKNK2, MORF4L2, MPDU1, MRPS11, NACA, NCAPG2, NCAPH, NDOR1, NECAB3, NME7, NOL3, NPRL2, NREP, NRGN, NUP214, P3H3, PABPC1L, PACSIN3, PAM, PHF23, PITRM1, PLSCR1, PNPLA6, POGZ, POLG, PRSS8, QARS1, QKI, RAP1GDS1, RASGRP2, RASSF8, RBFOX2, RBM39, RICTOR, RIPOR1, RMDN1, RMP64, RNH1, RPL22L1, RPS6KA3, RTCA, RWDD4, SDCBP, SEC31B, SEMA3B, SF1, SFXN1, SIRT2, SLC25A29, SLC25A45, SLC35H1, SLC75A1, SMG7, SMYD2, SMYD5, SREK1, ST6GALNAC2, STXBP2, SUPT20H, SYNE2, TAB3, TCEAL3, TCEAL4, TCF3, THOC2, TIMM17B, TJAP1, TMEM184A, TMEM214, TNIP1, TNNT1, TOE1, TRIP12, TRPT1, TSACC, TSPAN17, UBAP2L, USP34, WDR47, WDR54, ZC3H11A, ZC3H14, ZDHHC11, ZDHHC17, ZFAND5, ZFP90, ZMIZ2, ZNF30, ZNF395, ZNF518A, ZNF527
Column: can-25-4971_table_s14_suppst14.xlsx-HCI011-A3SS_MATS_JC-GeneID

Genes (157): ABHD11, ACAD11, ADA, ADCY3, AGTPBP1, AHDC1, ALKBH6, ANK3, ANKRD13D, ANKRD54, AP1B1, ARHGEF10, ARHGEF26, BCLAF1, BRD9, BRPF3, BSDC1, CACNA1H, CAMTA2, CAPN3, CASP8, CBARP, CBX3, CCDC24, CCDC40, CENPT, CEP97, CERS2, CHD2, CHFR, CKLF-CMTM1, CNN2, COX6C, CSE1L, CXorf38, DCAF4, DHX29, DMTF1, DVL2, EDF1, EIF4A1, EME1, EML3, ERGIC3, ERMARD, ETNK2, FBXW9, FES, FOSL2, FOXRED1, GUK1, HDAC4, HMGN1, IKBKG, IL17RE, IPO4, ITCH, KHNYN, LGR6, MAGI1, MAP2K7, MARF1, MED12, MED24, MFSD1, MGAT4B, MIF4GD, MKNK2, MORF4L2, MPDU1, MRPS11, NACA, NCAPG2, NCAPH, NDOR1, NECAB3, NME7, NOL3, NPRL2, NREP, NRGN, NUP214, P3H3, PABPC1L, PACSIN3, PAM, PHF23, PITRM1, PLSCR1, PNPLA6, POGZ, POLG, PRSS8, QKI, RAP1GDS1, RASGRP2, RASSF8, RBFOX2, RBM39, RICTOR, RIPOR1, RMDN1, RMP64, RNH1, RPL22L1, RPS6KA3, RTCA, RWDD4, SDCBP, SEC31B, SEMA3B, SF1, SFXN1, SIRT2, SLC25A29, SLC25A45, SLC35H1, SLC75A1, SMG7, SMYD2, SMYD5, SREK1, ST6GALNAC2, STXBP2, SUPT20H, SYNE2, TAB3, TCEAL3, TCEAL4, TCF3, THOC2, TIMM17B, TJAP1, TMEM184A, TMEM214, TNIP1, TNNT1, TOE1, TRIP12, TRPT1, TSACC, TSPAN17, UBAP2L, USP34, WDR47, WDR54, ZC3H11A, ZC3H14, ZDHHC11, ZDHHC17, ZFAND5, ZFP90, ZMIZ2, ZNF30, ZNF395, ZNF518A, ZNF527
Column: can-25-4971_table_s14_suppst14.xlsx-HCI011-A3SS_MATS_JC-geneSymbol

Genes (111): ACSF3, ADAR, AMZ2, ANAPC4, ARHGEF40, ASL, ATG9A, BCL2L1, BRWD1, C12orf57, C18orf54, CDK16, CFAP70, CLEC16A, CLN3, CPSF7, DECR2, DEDD2, DGLUCY, DLG4, DOCK7, DOCK8, DPP7, EMC1, EME1, ENY2, EOLA2, EPN3, EVA1C, FAHD2B, FAM193B, FASTK, FGFR4, FOXP1, FZR1, GAPVD1, GET1, GMPPA, GNAS, GSAP, GSTK1, HMBS, HYI, IDH3G, INTS2, KAT6B, KCTD18, KIAA1191, KIF12, KIZ, KLHDC4, LAMTOR4, LIG1, MBD5, MRNIP, MRPL24, MRPS11, MYO15B, NAA60, NCOR1, NEIL2, NGLY1, PABPC1, PCNX4, PEA15, PIGT, PSMC3IP, PTGES3, PTPN18, RAD51AP1, RAD52, RBM3, RGL3, RSRC1, SEMA3B, SHMT2, SLC44A2, SNX11, SPATA20, SPNS2, STARD3, SYNE4, TARDBP, TBCE, TMEM106C, TMEM147, TMEM208, TMEM218, TOM1, TPM1, TRIM24, TSPAN17, TTC23, UBAP2L, UBE2I, UBE2J2, UBL5, UFM1, ULK3, USP43, USP54, WHR1, XRRA1, ZBTB35, ZGPAT, ZNF266, ZNF341, ZNF415, ZNF552, ZNF688, ZSCAN26
Column: can-25-4971_table_s14_suppst14.xlsx-HCI011-A5SS_MATS_JC-GeneID; can-25-4971_table_s14_suppst14.xlsx-HCI011-A5SS_MATS_JC-geneSymbol

Genes (82): ABHD14A-ACY1, ACACA, ACACB, ACTN4, ANKRD30A, ANKS3, ARPIN-AP3S2, AURKA, CAPRIN2, CASP8, CCNYL1, CD44, CD46, CDC25C, CFAP20DC, CPAP, CRTC1, CRTC3, CYRIB, DDX46, DENND10, DHRS4L2, DPP8, DRC11, EFCAB6, EIF3E, ENOSF1, EPB41L3, FCGRT, FLOT2, FRMD8, GAPVD1, GCFC2, GET1, GLCCI1, GRK4, IQCH, ITFG2, ITGB7, KNL1, MLH3, MOGS, MRPL48, NARF, NBPF12, NBPF9, NPIPA6, PALM2AKAP2, PARD3, PCSK4, PDXDC1, PTMA, PYCR2, RAB3GAP1, RPAIN, RPL21, SCAPER, SEC16A, SIRT1, SLC25A45, SLC29A2, SLC30A6, SNRNP70, SNX14, SPIDR, STYXL1, SUSD1, SYNE4, TASOR2, TBC1D5, TBCE, TBL1XR1, TCTN1, THRB, TKFC, TMEM116, TMEM87B, TMX3, VPS13B, WASF1, WDR37, YAF2
Column: can-25-4971_table_s14_suppst14.xlsx-HCI011-MXE_MATS_JC-GeneID

Genes (82): ABHD14A-ACY1, ACACA, ACACB, ACTN4, ANKRD30A, ANKS3, ARPIN-AP3S2, AURKA, CAPRIN2, CASP8, CCNYL1, CD44, CD46, CDC25C, CFAP20DC, CPAP, CRTC1, CRTC3, CYRIB, DDX46, DENND10, DHRS4L2, DPP8, DRC11, EFCAB6, EIF3E, ENOSF1, EPB41L3, FCGRT, FLOT2, FRMD8, GAPVD1, GCFC2, GET1, GLCCI1, GRK4, IQCH, ITFG2, ITGB7, KLHL23, KNL1, MLH3, MOGS, MRPL48, NARF, NBPF12, NBPF9, PALM2AKAP2, PARD3, PCSK4, PDXDC1, PTMA, PYCR2, RAB3GAP1, RPAIN, RPL21, SCAPER, SEC16A, SIRT1, SLC25A45, SLC29A2, SLC30A6, SNRNP70, SNX14, SPIDR, STYXL1, SUSD1, SYNE4, TASOR2, TBC1D5, TBCE, TBL1XR1, TCTN1, THRB, TKFC, TMEM116, TMEM87B, TMX3, VPS13B, WASF1, WDR37, YAF2
Column: can-25-4971_table_s14_suppst14.xlsx-HCI011-MXE_MATS_JC-geneSymbol

Genes (150): ABHD14A-ACY1, ACAD11, ACBD4, ACD, ACTB, ADHFE1, ALS2CL, ANKZF1, APEX1, ATG9A, ATXN2L, BICD2, BRD2, BTNL9, C1orf159, CACNB4, CARM1, CARS1, CCNP, CD9, CDC37, CDK2, CENPT, CHCHD5, CHMP2A, CHTF18, CLN3, COMMD3, CSK, CTPS1, DDX39A, DDX3X, DGKA, DHPS, DHX38, DHX57, DNHD1, DNMT1, DPAGT1, DYNC1LI1, ECI2, EFCAB7, EIF4A1, ELMOD3, EML3, FBRSL1, FTH1, GALT, GCA, GET1, GNB2, GSAP, GSDMD, HAX1, HLA-A, HLA-C, HNRNPH1, IDH3A, IFT172, IMPDH2, INTS8, IQCK, IRAK1, KDM2B, KPNA5, KRI1, KRT18, LCN2, MATR3, MCM3AP, MED13L, MED8, MFN1, MLXIP, MSTO1, MUTYH, MYD88, NAGA, NAGK, NARF, NECAB3, NEK9, NME3, NME4, NOC3L, NPHP1, NPRL2, NUBP2, NUP62, NUP85, OCEL1, OGFOD2, PCK2, PCSK4, PELP1, PHF12, PHF19, PITRM1, PKD1, PQBP1, PRODH, PRR29, PTBP1, PTGR2, PYCR1, RPL23, RPP21, RSRC2, RUFY1, SCARB2, SEC31B, SEMA3B, SEMA4B, SGK1, SH3TC1, SIGMAR1, SIRT7, SLC25A11, SLC27A1, SLC33A2, SNX17, SYNE4, TBC1D25, TCF3, THOP1, TM7SF2, TMEM147, TMEM175, TMEM218, TMEM234, TMEM33, TMEM94, TNK1, TNS3, TPP1, TRPM4, TRPT1, TYMP, U2AF1L4, UQCRQ, UROD, VMA12, VPS51, WBP1, ZBTB35, ZC3H11A, ZC3H14, ZDHHC23, ZNF333, ZNF598
Column: can-25-4971_table_s14_suppst14.xlsx-HCI011-RI_MATS_JC-GeneID; can-25-4971_table_s14_suppst14.xlsx-HCI011-RI_MATS_JC-geneSymbol

Paper: PMC13669733 (part 10 of 16)
